Source: Rummagene, which extracts columns of genes from supplementary tables. Genes are given as human symbols even where the study used another organism, and not in the table's order.

Genes (2391): ZNF622, SF1, OCIAD2, BAG1, SRA1, CENPU, RPS11, STAT4, SRP9, SOCS1, ARAP2, PRDX1, SFT2D1, DEF6, RELB, CXCR6, SLC3A2, IL10RA, BUB3, SPG21, CD59, ARPC5L, SQOR, MOB1A, CCT4, CXCR4, NUCB1, TNIK, HAVCR2, CTSC, PSMA4, LMNA, NDUFB7, LASP1, PLEK, GBP1, CHST12, AP2S1, UBE2T, SHKBP1, HSP90AA1, SNRNP25, ILK, SBDS, ACIN1, SFTPB, COPE, TNIP2, IER3IP1, ARHGAP15, PMVK, CBX5, UBE2K, ABHD14B, SCAMP2, NR1H2, DYNLL1, ATP5PF, EZR, VASP, COMMD8, GSPT1, TSC22D4, IER5, C1QC, EMP3, SPTAN1, BST2, RNF187, RBCK1, OST4, IDH3B, NUDCD2, STX10, HIF1A, ARFGAP2, XBP1, GNG5, ARL6IP1, TNFRSF9, PITPNC1, DNTTIP2, ZC3HAV1, SLBP, GABARAPL2, ALOX5AP, DCXR, IKZF2, CSK, NHP2, CANX, SH2D1A, EAPP, SAMD9L, ITGB7, TUBA4A, DCP2, EMC10, SNW1, PGK1, TTC38, SH3GLB1, MYH9, ICA1, RHEB, POP7, LSM8, NEDD9, NR4A1, HERPUD2, KRTCAP2, COPS2, PCBP1, ARL4A, JPT1, ZNF683, NDUFB6, CD48, HAT1, CIAO2A, OTULIN, ITGB1, HIKESHI, CTLA4, C9orf78, HLA-DPA1, ITGB2, OTUB1, CFDP1, MRPS34, STMP1, GZMA, DDIT4, FAM177A1, TMSB10, CEMIP2, CD6, SLFN5, GFUS, NUDT21, RNASEH2C, UQCR10, SSRP1, ALKBH7, TC2N, SMCHD1, ATP5F1B, MARCKSL1, NDUFC1, AQP3, METTL23, HNRNPDL, GZMM, PDLIM2, PNN, POLR2H, ABRACL, MVP, LIMA1, RIGI, MAPRE1, IDH3G, CAPN2, SPCS1, VPS28, SUPT4H1, CNOT6L, RBMS1, NUTF2, CHMP5, TPST2, VMP1, BTN3A2, FOS, IDH2, CHCHD5, WDR74, SERINC1, GTF2H5, PECAM1, IFI44L, SEC13, CORO1B, FDX1, RPA3, AURKAIP1, GYG1, PSMF1, RAD23B, MFF, SDHC, DPY30, IFI16, CHRAC1, NFKBIZ, PDIA3, MAPK1IP1L, ZNF292, TOPORS, CENPM, ANKRD37, GPX1, PARP8, TUBB4B, WASF2, THYN1, SLA2, CD8A, DDX60, BCLAF1, GOLGA7, STAT5A, AASDHPPT, BIRC2, MGST3, TIMP1, HSPA5, IVNS1ABP, TMEM126A, TENT5C, MAT2B, FRYL, TOP1, TRAPPC2L, TPRKB, C1QB, BCAS2, NICOL1, DGCR6L, SESN3, ACADVL, PSMB9, GCC2, ICOS, ARF1, UBE2J2, ATP2B1, U2AF2, SF3A2, FAM3C, MAP2K2, SDCBP, FRG1, FNBP1, TSPYL2, UBXN4, ATXN10, TMPO, GPR171, SRSF4, ZNHIT1, TOMM22, H3-3B, CLIC1, GTF2B, SMIM26, LYST, DPM2, EEF1E1, CD40LG, ANKRD44, RFTN1, ANXA1, TAF10, STAT3, CNPPD1, CTSA, SRSF7, GZMH, TPGS2, ZFP36, ASF1B, HELLS, DYNC1H1, PERP, ATP6V0C, DNM2, FUT8, PSMA6, NDUFA12, GAPDH, YEATS4, GALM, SAMHD1, VDAC2, RAB5A, SERPINB9, ARL6IP4, CCDC59, LBR, CCND3, MGAT1, HLA-DMA, MIF4GD, RAP1A, SERPINB1, RAB10, DERL1, SNF8, RNASE1, NUCKS1, TSPAN14, B3GNT2, RHOH, ARF5, PAFAH1B1, RBM39, ANXA6, UBB, ATP5PO, IL7R, ACAP1, SRPRA, KLF3, RPS27, STIP1, CD96, SNX3, CAMLG, BCL3, PCMT1, BACH1, RTN4, IFI27, VOPP1, EIF3J, ZNF706, GADD45GIP1, LEPROTL1, RNF181, NONO, SVIP, EIF3A, CCT5, FGFBP2, RFC1, HIGD1A, RCAN3, CD2BP2, SDHA, TFDP1, SNRPD3, ZDHHC12, PPIA, UBE2L6, POMP, RNF167, MACF1, KARS1, LMAN2, BDP1, PTPRA, PTPN11, AKR1B1, ATG3, CALM2, UBE2C, SRRM2, MFNG, NELFE, AHI1, YIPF3, CNBP, CTSB, CD27, TNFAIP3, PLSCR1, PNPT1, SELL, IQGAP2, NAA20, CCM2, KDELR1, ADSS2, HSPA4, MT-ATP8, SYS1, DEGS1, SMARCA2, PPP4R2, HNRNPU, RALA, RNF10, PPID, TOMM7, CDK2AP2, PTPRCAP, NINJ1, PHYKPL, RGS16, UBE2V1, CHST11, CD2, RALGAPA1, GOLPH3, HINT1, PPP2CA, GPR65, SYTL2, PLPP1, ENY2, SEC11C, MT-ND2, SMIM19, CDC37, PCLAF, MCL1, DOCK8, SRSF10, RPIA, CALCOCO2, HLA-DQB1, APOL6, FOSL2, SERF2, FOXP1, PSMD7, PUF60, RNF149, EVI2A, MESD, LGALS3, CRELD2, LAYN, SLC38A2, SP110, CNIH4, DDX60L, RNF166, MIDN, NDUFAF8, KMT2E, SLC25A39, MRPS26, DENR, EDF1, FASLG, MYADM, MKI67, ACAP2, SRP72, CCNT1, SF3B6, SCAND1, FUBP1, CCL5, ECH1, ARHGAP9, SLIRP, RO60, ABI1, PSENEN, SARAF, CASP3, EIF4EBP1, CDK17, ADRM1, BABAM1, OSTF1, STAT1, POLE4, HNRNPL, DNAJC7, ATP5F1E, TGOLN2, TMEM219, CCDC124, TNFSF9, POP5, COX14, FDPS, GTF2A2, CENPW, IKZF1, MAP3K8, IL32, MLF2, GLCCI1, SRRT, CHCHD1, BAZ1A, NDUFB11, SOCS3, TYMP, MPC2, VDAC1, RAB11A, PRP4K, P4HB, PPP4C, GNAI3, PPIG, TAP1, SEC11A, EPSTI1, HNRNPD, PET100, FAAP20, JUNB, LAT2, NASP, FIS1, COX8A, IRF4, SPATS2L, NAB1, ADI1, GLUL, POLR1H, SERBP1, CLTA, SMC3, TMBIM4, AUTS2, TOX4, TMEM109, MGAT4A, ANXA2, NAPA, FAS, HLA-DPB1, DEK, PPP1R18, SLC25A3, RNF19A, NUCLEOLIN, IL2RA, EIF2AK2, TUBA1C, TSEN54, GORASP2, FCER1G, RGS1, NUBP2, PRDX5, C1QBP, SNX10, IK, HLA-C, CCSER2, TSC22D3, PPP1CA, ZCRB1, PYCARD, SAMSN1, CHMP2A, PPT1, NAP1L1, RANGRF, AUP1, PSMB7, CD8B, MCM3, CTNNB1, PEBP1, CDC42SE1, CDC25B, PRELID1, RHOF, DNAJB4, ITPA, RAC1, COPS9, ATP5MK, GNG2, ARGLU1, FOXN3, TXNIP, TRIM22, SERPINH1, JMJD6, SELENOK, AKAP13, IGFLR1, LPIN2, EEF1G, DENND2D, CST7, HCLS1, DDB2, GPX4, SHFL, BNIP2, SELENOH, LUC7L2, WNK1, STARD3NL, XCL1, TIMM17B, TXNL4A, PRRC2C, SKA2, CEBPZ, SYTL1, MAPK1, MAFF, RHOB, NUB1, STK17A, CD81, ARID5A, ETNK1, STAG2, RAB5IF, YWHAH, CHORDC1, HMGN1, PGAM1, KIF2A, PARK7, PHLDA1, TIMM10, UHMK1, BRMS1, HMGN2, SLAMF1, TMA7, PARP14, LMO4, GDI2, HTATSF1, CLSPN, AKR7A2, COX6C, SLTM, G3BP2, PTP4A2, RTN3, PPP1R12A, CXCR3, TADA3, CYB5A, PPM1K, DRAP1, ABT1, CEBPD, ATG12, PSMB1, BCAP31, SZRD1, TNFRSF18, CCDC167, PSIP1, KRT81, SEM1, PRDX2, SAE1, KLRF1, CAPZA1, PDE4D, PIM3, RNPS1, METTL9, GTF2I, LUC7L3, RPS8, OCIAD1, SELENOT, HNRNPLL, MCUB, LRRC59, ALG5, TM2D3, EIF4A2, MZT2B, DOCK10, TIGIT, TUBA1B, RABGAP1L, DNAJA2, TSPYL1, ISG20, SLC5A3, PLEKHB2, WAS, UBE2E3, IMP3, ENO1, ATXN1, MDH1, GSTK1, CKLF, RPN1, PNISR, GLO1, SRGN, LSM1, IFIT2, CAPG, NDUFS6, MRPS6, MBNL1, RSAD2, HDAC1, TMEM50A, SLC38A1, SPN, SDF2L1, SEC62, TSSC4, TMEM243, XRCC5, STAM, EIF4E2, BTG2, SRM, CST3, UCP2, ICAM2, SMDT1, ARL6IP5, GMNN, MAF, KLRD1, CHD2, PHB1, TLE5, SON, ZFAND2A, TPR, CGGBP1, TIMM17A, LITAF, ROMO1, OGA, CCDC69, IFIT1, GSTP1, PHACTR2, PIN4, NDUFB8, KRT86, FAM89B, RRM1, DDRGK1, APH1A, MYO1F, CSTB, POLR2I, TMEM259, TCEA1, PIGT, HSPD1, ZFP36L2, DUSP23, C1QA, LRP10, CTSH, FCRL6, SAT1, DNAJA4, RPA2, POLD4, SUZ12, HPCAL1, SH3BGRL, LMNB1, YTHDF2, UQCRH, NDUFA3, CD58, NAA38, PFDN2, MCM4, EGR1, PSMB3, FOXP3, CD3E, TARS1, ALDOA, BAX, YARS1, ITGA4, GPI, MRPS11, ETF1, CYFIP2, UGP2, CTSZ, USP36, PSMC3, PSMC1, S100A9, COX5A, PHF20, ITK, IER3, HNRNPR, AP2M1, MDH2, TAF7, VCP, STOML2, PRPF31, TXNL1, BRK1, SLC25A6, LSM7, H2AZ1, LMAN1, POLR2J, ROCK1, PPP2R1A, POLE3, REEP5, PBXIP1, ZFAND6, CENPK, COMMD6, FLT3LG, GSDMD, HPRT1, RNF213, SIRAL2, RBM23, HNRNPUL1, RASSF5, PIK3IP1, KLRC2, RPS6, GGCT, TAF1D, NEMF, RAB11B, DNAJA1, MEAF6, MT1E, TBC1D4, MAP4K1, ANAPC5, APLP2, LAPTM4A, RBBP7, ZYX, PTP4A1, CDKN2A, TNRC6B, LYPLA1, CEP57, GUK1, TCF25, ODC1, ATP6V0E1, XCL2, CBX3, CCT7, FYN, ID3, MZT2A, PSMC6, HINT2, NUDT5, CMC2, NR3C1, CTSD, ITM2A, CARS1, CNTRL, SOD1, SYF2, PLEKHA3, NOP56, CHCHD2, MYLIP, TIPARP, S100A4, ATP6V1G1, SDF4, POLR2A, PSMB10, PARVG, SF3B5, ETFB, LAG3, SYNE1, CTDSP1, KRR1, SH2D2A, GIMAP1, UBE2V2, HAUS1, TRAPPC1, UQCRC2, SMC4, ANXA7, NSMCE3, TSN, PRKDC, XRN2, DSTN, HNRNPH1, GBP2, ZBTB38, EMC4, RSL1D1, BOD1L1, CD38, MLEC, IL21R, WBP2, ACAA2, RPS27L, PITHD1, ACTN4, TOX2, PNPLA2, CCDC91, HLA-DRB5, PRNP, RBM42, MRPS18C, TNFSF8, HNRNPC, CRTAM, VAMP8, TPI1, IER5L, UHRF1, TMUB1, RALY, HMOX1, CD52, APOBEC3G, GMFG, CAPZA2, C12orf75, SLC25A11, ADD3, IAH1, SSNA1, CD3G, HNRNPM, HP1BP3, MYL12B, ERP44, TK1, OAS2, RHOA, PSMD3, PSMD4, LSM2, C11orf58, ANXA5, NFE2L2, RNASEH2A, FKBP1A, BCL7B, LAGE3, DPP7, ETS1, UQCRFS1, HMGB1, PTPN6, UPP1, MT-ND5, SAFB2, CDC42SE2, HNRNPA1, ANP32A, BNIP3L, FKBP11, STOM, ZNF655, FMNL1, OAZ1, TDG, GRSF1, AMD1, RTRAF, CDC73, COX20, ASXL2, MYO1G, ZAP70, MACROH2A1, FBXO7, KDM5A, NUDT16L1, KLHDC3, DERL2, TAPBP, MT-ND4L, UBE2I, IMP4, ATP1B3, HNRNPA0, NFATC2, CD28, SOD2, DECR1, RAC2, CCT3, C11orf98, PAK2, PHF11, PPM1M, DUSP10, GIMAP4, SMARCE1, PSMC5, SMARCA5, CCT2, USP1, GNAS, DYNLRB1, RPS3, FEN1, ATRX, TSHZ2, PSMB2, WDR33, TIMM13, LAMTOR2, CCNDBP1, SNRPG, RNASEH2B, ZNF644, DTX3L, PCBP2, TNIP1, MCM7, NDUFS7, AKR1A1, MATK, MAD2L1, KGD4, SNX6, NDUFA8, RANBP2, LGALS1, BLOC1S2, WAPL, CNN2, ILF2, RAD21, MIS18BP1, SNRPB, RPN2, ITSN2, PNP, CHMP1B, TRAT1, HLA-DRA, DNMT1, PSMA1, IRF2, CYLD, GK, ACAT2, CHTOP, VCAM1, DUSP2, ARF4, EIF2S1, TRABD, NUDC, ATF7IP, SNRPA1, GTF3A, S1PR4, NFKB1, HSPA6, EIF4A1, RPS4Y1, MORF4L1, PER1, STING1, RBIS, NDUFA1, REXO2, AKNA, URM1, ATP5F1D, LLPH, CHCHD10, SPEN, SAP18, STX11, TEX264, GATA3, IFI6, SRP19, CFL1, CD69, SIVA1, TRIM38, CTSS, ATP5ME, GADD45G, SLC16A3, CMTM6, CYRIB, RRP7A, MAGEH1, GPR137B, LCP2, INSIG1, GNAI2, RPS19BP1, N4BP2L2, COTL1, TNFSF14, CCND2, PSMB6, DAZAP2, GLUD1, GPRIN3, LAT, GLRX3, DDX39A, CCNH, MCM5, RPSA, SH2D1B, FIBP, CLPP, LSM6, HMOX2, SMAP2, MYDGF, LAIR2, CMPK1, SYAP1, SAMD9, ARPC1B, PARP9, SLU7, ADA, FBXO34, ZBP1, PDAP1, IFI44, SELENOW, VMA21, PNRC2, SUMO3, LAMP1, ZNF511, PSMC2, NSD3, NKTR, DGKZ, COPB2, TMSB4X, H3-3A, PCM1, ENSA, CIRBP, GIMAP7, PRMT2, NDUFB9, GID8, PDIA4, RPP21, MT1F, PTTG1, FIP1L1, UBE2S, UBA52, ZNF267, COA1, RGS10, EWSR1, MAL, CASP4, ARHGDIB, NDUFB2, RSRP1, MAZ, GABARAPL1, HSP90B1, ARPC4, SMC2, NSMCE1, EMB, PTPRC, SLC20A1, CPSF6, NDUFC2, TRIR, IL2RB, ARHGEF1, KRT10, LSM14A, ATP5MC2, LYAR, DHRS7, CNIH1, COX7B, PA2G4, HERC5, COX6B1, MBD2, CENPF, DR1, KLRC1, LNPEP, NOP58, ATP5PB, ERGIC3, NME2, SMS, H2AZ2, PLP2, CACYBP, IFNG, SERP1, FOSB, TMCO1, ACTR2, RIC8A, COX7C, SAMD3, TAGLN2, TAF15, CAP1, CWC15, BOLA3, POLR2L, PHPT1, GRAMD1A, TRAF5, HSD17B10, PAXX, PHF20L1, TNFRSF4, CISD2, C1D, PLEC, MTF2, LAMTOR4, MYL12A, COXFA4, COX7A2L, METTL26, S1PR5, PPM1G, CFLAR, TTC39C, PSME1, CUTA, HLA-A, PRPF6, POLD2, YBX1, ARHGAP30, POLR3GL, GPR183, SNRPE, CMC1, VBP1, POLR2F, ZNHIT3, FDFT1, HMGA1, CHURC1, ATP5IF1, AIF1, PSTPIP1, NUSAP1, PIM1, RBM4, EXOSC3, CD247, INPP4B, PRF1, TPM3, TCF7, SMIM7, ORMDL2, HNRNPA2B1, PPP2R5C, GADD45A, MT-ND6, ZFAND2B, EIF3L, HSPB1, PSMC4, JAK1, SHISA5, CLEC2D, YIPF5, PDCD2, CENPH, KXD1, EMC3, MXD4, ARLN, CCL20, IL6ST, RNF125, BIRC3, RBM3, COX5B, CD14, PSMD13, HNRNPH3, EMC6, ZEB2, CYB5B, CCT6A, ARPC3, JUN, AKIRIN1, DCTN3, LGALS9, NECAP2, RSBN1L, M6PR, RAB27A, SRSF2, EIF4E, LIME1, STAU1, ATP6V0D1, TIPRL, KDSR, KLRB1, ABHD17A, PLEKHJ1, PTDSS1, NKG7, SC5D, PSMA2, SUCLG1, TPT1, TMEM167A, MZT1, SSR3, OLA1, RILPL2, ANP32E, PPIB, YWHAQ, CYTH1, LSM4, SNX9, PNPLA8, EIF4A3, SKAP1, SH3BP1, CTSL, CENPN, TNFAIP8, YWHAZ, RNF115, CDKN1B, GNB1, UQCRQ, NUFIP2, CIB1, HADHB, RASSF1, DNAJB9, BANF1, TUBB, NDUFA11, ACTG1, MICOS10, CPNE1, NT5C, RASGEF1B, SPAG7, RAB8B, DUSP11, ARPP19, SKIL, SAT2, SAR1B, EML4, ERP29, CD44, MORF4L2, MECP2, CDC37L1, CDC5L, DCTPP1, GLIPR2, PRKX, DNAJC15, EIF5, RAB18, PLAAT3, EIF1B, RAD23A, SRSF9, ESD, NCOR1, CX3CR1, MT2A, PLIN2, NDUFAB1, ELAVL1, FBL, IRF7, EPC1, THOC7, KIF5B, MBD4, ACP5, JTB, USP16, MT-CO2, CCL3, H1-10, UFD1, CD3D, CNPY2, SRSF6, PDCD5, ARPC5, CD84, CYBC1, LSM3, TOB1, CD53, GNLY, ODF2L, MT-ND4, MTDH, TOMM20, MIF, VPS37B, MPG, RAB7A, SPOCK2, PNKD, AIP, KHDRBS1, ATP5PD, DHX36, GYPC, HERPUD1, IRF2BP2, CD55, FAM107B, PIH1D1, HLA-DRB1, PRPF38B, THEMIS, CDT1, TRMT112, AHSA1, CCL3L1, NFKBIA, LDHB, TYMS, EIF3G, PPP2R2A, PMAIP1, RSRC2, RAP1B, ARID4B, HLA-F, TAGAP, HTATIP2, RPS19, ZNF394, NR4A2, PELI1, ITGB3BP, IFIH1, RPS17, MYL6, BRI3, PLCG2, SUB1, IDS, RTF2, SETX, AATF, SMARCB1, ZFAND5, BCAP29, TLN1, PPP1R11, IER2, CHD1, APOBEC3H, RPS29, C1orf52, ISCU, CSNK1D, MAGOH, EIF1AY, CENPC, TMED2, CCNG1, NT5C3A, RPS12, CWC25, DAZAP1, PPP6C, PRSS23, RPS15A, C3orf38, PSMA5, PTRHD1, CD79B, TRADD, SRP14, MRPS7, UQCC2, POLR2G, CAMK4, CCL4L2, BLOC1S1, HSPE1, COA3, ASF1A, DNAJB6, CEBPB, CAST, ABHD3, ISCA1, STRAP, GGA2, CD37, ATP1A1, CD4, NDUFA13, LIMD2, DDT, ARRB2, SNRPC, LAPTM4B, IQGAP1, SPCS2, XAF1, HNRNPA3, RIOK3, CKS1B, PYHIN1, PSME2, HMGN3, VRK1, CCR7, GLRX, EIF5B, SNRPF, TMX4, RBMX, TMEM256, CNPY3, CAMTA1, DNPH1, ATF3, MAP2K3, UTRN, HSBP1, DBI, ZNRF1, RGS2, CBFB, DEDD2, BIN2, PAFAH1B3, TMEM9B, IRF1, DNAJB11, SRSF3, PSMD6, RAMAC, SYNE2, JMJD1C, C18orf32, PHB2, OAS3, VKORC1, GTF3C6, PAIP2, RAB4A, TBCB, MTCH1, KPNA2, SPCS3, NDUFAF3, BAG3, EMC7, RPS24, JUND, STMN1, WSB1, COX17, COX6A1, PSMB4, PDCD7, ST13, TMED9, MDFIC, ANP32B, HNRNPF, ARL8B, NMI, STK10, HNRNPK, EVL, BCL2, STARD7, HSH2D, SNRPN, RHOG, NHERF1, CD5, EFHD2, NGDN, SP140, SFTPA2, SET, MOB3A, CYC1, MTFP1, P2RY10, ENTPD1, REX1BD, SASH3, CREM, TXNDC17, DOK2, BRD2, ILF3, TOP2A, GNPTAB, CSF1, STAT2, ARHGEF3, MYCBP2, PSMD8, ELL2, YPEL3, ATP5F1C, UBE2D2, PFDN5, GHITM, GLIPR1, KIF22, PCNA, NDFIP2, DHX9, TMF1, HSPA1B, MT-ATP6, PDCD6, PTPN22, LTAP1, LDLRAD4, PPA1, SYNRG, ARF6, RNASEK, UBE2A, LRPAP1, CD7, BBX, ATRAID, UQCR11, SUMO1, COX7A2, BIRC5, NSA2, MT-CYB, NDUFS4, RAB8A, HDGF, NDUFV2, CD320, PTOV1, CD63, TXK, SELENOS, NDUFS3, C12orf57, AFF4, ERH, EIF3I, RPS20, PREX1, CLIC3, COMMD4, NRDC, PCED1B, CHMP4A, FLNA, PFKFB3, RASGRP1, PTMA, DUSP5, GPSM3, LDHA, CLDND1, PRMT1, TMEM106C, PPHLN1, SLA, SH3BGRL3, CORO1A, KDM6B, HLA-E, BIN1, EIF4H, NR4A3, MT-ND1, IKZF3, SIGIRR, GALNT2, MAT2A, SERTAD1, TECR, ATP6V0B, PDCL3, RBBP6, ATP5MG, TRAF1, MANF, PIP4K2A, PFDN4, NDFIP1, ANKRD12, LCP1, MX1, DARS1, MPC1, BCL2L11, SF3B4, LAPTM5, RAN, FKBP2, GOLGA4, PPIH, PPDPF, NDUFS5, PPP1R16B, NCF4, PDE3B, BSG, IGBP1, CD74, APRT, EIF3E, MRPS12, TGFB1, KLF2, EEF1A1, GBP5, SIRPG, RASAL3, CDK4, TPP1, CDKN3, TBC1D10C, MAX, RNASET2, AOAH, NXT1, COPB1, PRPF40A, S100A10, AZIN1, NOSIP, CXCL13, ATP8A1, PKM, ADGRE5, LTB, FAM133B, COPS3, PTPN7, IFNGR1, ATP6V1F, PPP1R2, PSMD9, ATP5MJ, MT-CO1, CDC123, SS18L2, SPON2, TRAF3IP3, FKBP4, FKBP5, RESF1, FYRD1, ZFP36L1, GPAA1, PTGER4, EIF4B, NUDT4, SRSF1, OSER1, TERF2IP, GGH, ATP5MC3, RTKN2, TMEM165, SELENOF, ZFR, KLRG1, PFDN6, ORAI1, USP18, NPM1, NOL7, JAK3, N4BP1, ITM2C, CSNK1A1, CLEC2B, DNAJB14, BBLN, PTPN1, PFN1, PLAAT4, ZC3H12A, CSRNP1, DCK, ZC3H15, LCK, AHNAK, SERINC3, ECHS1, TMEM70, DNAJB1, TAX1BP1, NDUFA9, EIF1AX, RTF1, ARHGDIA, RPS26, RIN3, GET3, UQCRB, SEMA4D, ASXL1, TXNDC9, B4GALT1, RAB2A, ELP5, OSTC, AP1S2, TMED5, GBP4, H2AX, COPS8, PRDX6, ADAM19, CITED2, TMEM14A, TMEM179B, PDE4B, S100A6, SSB, MRFAP1, ARIH2, AHR, NRBF2, GZMB, PRKACB, UBE2L3, DGUOK, MED10, OASL, FTL, PDIA6, MBP, SNRPB2, RBPJ, NGRN, NCF1, ISG15, TYROBP, MEA1, HSPA9, CDK1, CD99, MT-CO3, SRSF5, ANXA11, MAPRE2, PIK3R1, DUSP1, POLR2E, COMMD7, REL, ATP6V0E2, YPEL5, TRA2A, NAA50, USP11, SF3B1, COPS6, TLK1, IDI1, XRCC6, FCGR3A, HOPX, LRRFIP1, ZMAT2, HM13, NFKB2, EEF1D, PRDX3, PPP1CB, CNOT2, UBA2, MOB4, TUBA1A, PRDM1, DCTN2, EIF2S2, RBM22, G3BP1, RHBDD2, SYNGR2, HBP1, UBALD2, PRKAR1A, GPBP1, PSMG2, GNB2, VDAC3, S100A11, ARID5B, PTPN2, EZH2, MCRIP1, NAA10, HDLBP, IFI27L1, FKBP3, CMTM7, CHIC2, TXN2, NCOA4, SNRPD1, PDCD1, PSAP, PCNP, SLC7A5, THRAP3, TOX, KIR2DL4, GABARAP, CHD4, RBM17, MED4, CDKN1A, ELOB, TSPO, ANAPC15, CD82, SRRM1, ITGA1, TNFSF10, DNAJC9, NUP58, ASB2, ORMDL3, CDK6, FYB1, TGIF1, GOLGB1, DNAJC1, DDX3Y, MSN, ZNF331, DDB1, DDX3X, TSTD1, HADHA, ZNF24, GLS, WTAP, AP3S1, FXR1, SRPK2, NDUFB3, DDOST, AK2, PABPC1, ATP5MF, ITGAL, TNFRSF25, ARL6IP6, ATP5MC1, MX2, EIF5A, IL2RG, CASP1, HSPA1A, JOSD1, CMPK2, SEC61G, ADAR, GSTO1, NACA, DDX6, RSF1, FUS, PGLS, YWHAB, GNA15, UQCRC1, KMT2A, PTBP1, NUCB2, NELFCD, HIGD2A, NBDY, DNAJC8, MCTS1, SDHD, AKAP5, YTHDC1, DDIT3, LSM5, PTPN4, PBDC1, LY6E, PRKCH, NUDT1, MICOS13, ARL4C, SMC1A, BAZ1B, HMGN4, COQ10B, TCP1, POLR3K, MRPS21, RECQL, PAG1, SUN2, ZNF428, TMEM160, ACP1, PTMS, SIT1, DYNLT1, SF3A1, CALR, FABP5, OAS1, ERN1, NOP53, EIF6, TPM4, RACK1, TGFBR2, RAB5C, WDR1, CBLB, UBAC2, TBX21, FERMT3, SQSTM1, PMF1, MTCH2, TBCA, BTG3, PPP1R7, MCM6, PNRC1, DPM1, DDX18, LBH, NDUFA2, ID2, ETFA, TMEM59, ADGRG1, FXYD5, NDUFB5, FNBP4, UBE2B, SLC75A1, ETHE1, EIF3H, CD164, NRBP1, RNF114, SNX5, NDUFB10, BPTF, COPZ1, RBX1, ARID4A, LAP3, RORA, U2SURP, PSMD2, RAB29, ATOX1, HMGB3, TALDO1, LAMTOR1, TMEM258, ATP5F1A, PDCD10, DDX24, PLK3, SSU72, SMAP1, PHF5A, PRDM2, FAM174C, TRA2B, LYZ, PPP1R15A, IFITM1, MRPS33, CLTB, BTG1, CCNI, CYBA, APMAP, TXN, SYTL3, IFITM3, ANAPC16, NDUFB1, ITGAE, RAB11FIP1, PPP1R14B, DBNL, PHTF2, ATP2B4, GINS2, METRNL, C1orf21, IFRD1, PIM2, EMD, RBM38, MAD2L2, RPS10, SLC2A3, ELOC, VPS29, GRB2, NDUFS8, ELF1, BUD31, XRN1, RSBN1, NDUFB4, SAR1A, NPC2, PDCD4, PHF14, HLA-B, CMTM3, NME1, SNX17, CCDC12, NDUFA10, RCN2, PSMD11, SUMO2, FOXO1, SYNCRIP, NIBAN1, RER1, FKBP8, SUGT1, CARD16, SYPL1, BATF, ZWINT, DUSP4, PPP1CC, PAPOLA, RAB14, CISD1, RABGGTB, SMNDC1, DUT, CD47, GUSB, MTHFD2, C19orf53, HCST, OXNAD1, SRGAP3, IST1, SF3B2, VAMP2, BZW1, PSMA7, TUFM, UBL5, CCNL1, CALM1, RANBP1, LSP1, PARP1, CIAO2B, SNAP47, NUP98, RAB9A, PFDN1, NBL1, GLOD4, SURF4, TMEM14B, SFPQ, TANK, CAPN1, HNRNPAB, HSPH1, HLA-DQA1, GADD45B, NDUFV1, AREG, CYTIP, PSMA3, APOE, ABI3, SEC14L1, DAD1, SNRPD2, SSR1, TMEM123, JAML, TOMM5, VAMP5, RABAC1, RRM2, MT1X, RNH1, ACTB, CSNK2B, NMB, KRAS, RALBP1, CCDC107, WIPF1, ACTR3, ITGB1BP1, SLC25A5, IFITM2, PHF19, NENF, COPS5, NABP1, NAMPT, UBC, SCP2, FCMR, SFTPA1, SRI, HMGB2, IFIT3, POLR2K, UBE2N, DTYMK, TNFRSF14, CTR9, CDC42, CCDC85B, H4C3, NOP10, YWHAE, CRIP1, ELOVL5, SELPLG, RNPEPL1, MRPS16, CTSW, SPTY2D1, IL16, SNRNP40, DHFR, TMIGD2, CCT8, UBLCP1, IFI35, BHLHE40, ICAM3, CARHSP1, CDC42EP3, DDX17, KDELR2, RAB1B, RUNX3, REST, STUB1, DDX21, TNIP3, NDUFA6, NAP1L4, MIER1, EID1, AGO2, CCL4, ZBTB1, ATG5, MGMT, SH3KBP1, ANAPC11, SIAH2, EEF2, EXOSC8, RNF126, TMEM14C, NME3, DNAJC2, CAPZB, MMADHC, LPXN, IFI27L2, MRPS15, EEF1B2, ACOT7, PTGES3, AKIRIN2, CDV3, OSBPL8, TWF2, NEU1, PSMB8, PIN1, ELOVL1, MT-ND3, CALM3, TIMM8B, LIMS1, C1orf122, RHOC, RNF145, SP100, MTPN, USP15, IFT25, LARP7, APEX1, EXOSC1, SNRPA, TNFRSF1B, UBE2D3, NFATC3, DDX46, DYNLT3, CYCS, TESC, TMC6, ZNFX1, HSP90AB1, PSMD14, FGFR1OP2, ARPC2, DIAPH1, ARHGAP45, AIMP1, CLNS1A, ZNRD2, GEM, RAB1A, APOBEC3C, SSR2, TMBIM6, DCTN6, FTH1, MIEN1, TMEM230, EVI2B, RCSD1, RGCC, TMX1, SNRNP70, CCR6, PPP2R3C, CKS2, APBB1IP, VIM, TES, EBP, RBBP4, GZMK, NEDD8, KLF6, DUSP16, KPNB1, STK17B, HSPA8, TACC1, PLAC8, SDHB, WDR83OS, PRKCB, AAK1, LAMTOR5, CLK1
Column: 41467_2026_70715_MOESM12_ESM.xlsx-Supplementary_Data_10-Unnamed_6

Paper: PMC12979737 (part 3 of 3)
